Paper: PMC4876682
Gene lists read by software from the paper's tables and supplementary files (Rummagene). Names were converted to human gene symbols, whatever the organism studied; row order is not kept.

Column: cia-11-665.nxml--Gene
Caption: The genes implicated in cholesterol metabolism are APOE, SORL1, ABCA7, and CLU6,37–39 (**Table 2**)  Common and rare variants associated with Alzheimer’s diseaseAPOECLUABCA7SORL1CR1CD33MS4ATREM2BIN1CD2APPICALMEPHA1HLA-DRB5/HLA-DRB1INPP5DMEF2CCASS4PTK2BNME8ZCWPW1CELF1FERMT2SLC24A4/RIN3DSG2PLD3UNC5CAKAP9ADAM10
Genes (24): EPHA1, UNC5C, NME8, ADAM10, CLU, ZCWPW1, CD2AP, MEF2C, PLD3, SORL1, ABCA7, DSG2, APOE, PICALM, PTK2B, CASS4, AKAP9, INPP5D, CD33, BIN1, FERMT2, CR1, CELF1, TREM2
